Paper: PMC7121771
Gene lists read by software from the paper's tables and supplementary files (Rummagene). Names were converted to human gene symbols, whatever the organism studied; row order is not kept.

Column: 978-4-431-55855-2_Chapter_17.nxml--CLEC
Caption: fungal, and mycobacterial infections, as well as in the maintenance of immunological homeostasis (Table **17.1**)  Summary of the characteristics of selected CLRsCLEC4KCLEC4LCLEC7ACLEC6ACLEC4ACLEC4CCLEC4E
Genes (7): CD207 CD209 CLEC4C CLEC4A CLEC7A CLEC4E CLEC6A
